Gene lists read by software from the paper's tables and supplementary files (Rummagene). Names were converted to human gene symbols, whatever the organism studied; row order is not kept.

Genes (8): C12orf57, C2, C3, C4A, C5, C6, C7, C9
Column: fnmol-18-1562954.nxml-Table_4-Unnamed_4; fnmol-18-1562954.nxml-Table_5-Unnamed_4

Paper: PMC12066584
